Paper: PMC6634788 (part 1 of 3)
Gene lists read by software from the paper's tables and supplementary files (Rummagene). Names were converted to human gene symbols, whatever the organism studied; row order is not kept.

Column: pone.0218989.s014.xlsx-S12A_File-Unnamed_3
Caption: a significant association with overall survival in entire cohort (p = 0.0321) (Fig 7G; **S12A File**)  Kaplan-Meier curve analysis of significant gene entities in oropharyngeal HPV positive and negative in TCGA.Kaplan-Meier analysis of individual genes for their survival in Oropharyngeal HPV positive TCGA patients (A). Kaplan-Meier analysis of individual genes for their survival in Oropharyngeal HPV negative TCGA patients (B).(XLSX)  Click here for additional data file
Genes (10): ADGRV1 ECHDC2 EEFSEC EZH1 FAM3B FEN1 FUZ GGT6 GINS3 HERC5

Column: pone.0218989.s014.xlsx-S12B_File-Unnamed_5
Genes (16): DHCR7 DKK3 EMILIN1 EVA1A FARSA FERMT2 FN1 FNDC1 FOXF2 FZD1 FZD2 GALNT15 GPC4 GRB10 GTF2F1 HLX

Column: pone.0218989.s008.xlsx-S6A_File-Unnamed_2
Caption: and late stage cohorts indicated 14 genes as statistically significant differentials (p = >0.05) (**S6A File**)  List of significant gene entities which are differentially expressed and Kaplan-Meier curve analysis in various sub cohorts of patients with tongue cancer in TCGA.List of significant markers which are differentially expressed in various sub cohorts of patients with tongue cancer in TCGA (A). Kaplan-Meier curve analysis of significant gene entities in various sub cohorts of patient with tongue cancer in TCGA (B).(XLSX)  Click here for additional data file
Genes (14): CHCHD2 FERMT1 JAM2 LY6K MAN1C1 MTFR1 NTAQ1 PLEK2 PPP1CA PUF60 RAB38 RPL8 SLC39A4 YWHAE

Column: pone.0218989.s008.xlsx-S6A_File-Unnamed_4
Genes (7): DCBLD1 PSEN1 RAI14 SERPINE2 SMURF1 WDR70 ZFAND1

Column: pone.0218989.s008.xlsx-S6A_File-Unnamed_6
Genes (10): ANO1 CEP126 EXT1 FXR2 LY6E MFN1 PTHLH RNF13 SUPT16H TBL1XR1

Column: pone.0218989.s008.xlsx-S6A_File-Unnamed_8
Genes (16): BRIX1 CCT5 CMBL CSTF1 DCAF13 GFUS MRPL15 MTFR1 NIFK NSUN2 PLEK2 SNAI2 STOML2 TGIF1 WDR70 YKT6

Column: pone.0218989.s008.xlsx-S6B_File-Unnamed_2
Genes (28): ANO1 AP2M1 BRIX1 CLPTM1L CTBP1 DERL1 DNAJB11 EXT1 FYTTD1 GFUS GMPS IGF2BP2 MAPRE1 MFN1 MTFR1 NUDCD1 OTUD6B PIK3CA PRKCI PSMD2 PUF60 RHOA RIDA SENP2 SUMF2 TFG TMEM267 WDR70

Column: pone.0218989.s006.xlsx-S4A_File-Unnamed_2
Caption: were altered in more than 5% and 267 genes in >10% of the cohort (**S4A, S4B and S4C File**)  List of significant gene entities which are differentially expressed in HPV associated cancer in TCGA.List of genes altered (gene expression) in >10% of the TCGA HPV specific cohort (A). List of genes altered (gene expression) in >10% of the TCGA HPV positive specific cohort (B). List of genes altered (gene expression) in >10% of the TCGA HPV negative specific cohort (C). List of significant genes altered (gene expression) only in HPV positive specific cohort (D). Kaplan-Meier analysis of individual genes for their survival in HPV positive cohort (E).(XLSX)  Click here for additional data file
Genes (799): A1CF AAMP ABCC11 ABHD12 ACD ACIN1 ACO2 ACOT13 ACRV1 ACTN1 ACTN4 ADAM7 ADCY3 ADRM1 AEBP1 AFF2 AGBL5 AIF1L AKR1E2 AKT1 ALDH18A1 ALDH1A1 ALG12 ALKBH4 ALKBH6 ALYREF AMN1 ANKRD34A ANO1 AP2B1 AP2M1 AP4M1 APH1A APPL2 ARFRP1 ARL13B ARL16 ARL2 ARL8A ARMC10 ARPC1A ARPC1B ARPC5 ARR3 ASCC2 ASIC1 ASL ASNS ATG3 ATP13A5 ATP5MC2 ATP6V0D1 B3GNT9 BANF1 BAX BCL3 BEST1 BEX4 BID BIK BMP15 BOD1 BOP1 BORCS5 BRCC3 BRD7 BTBD18 BTNL2 BTNL3 BUD23 BUD31 C1R CACNG4 CALU CARD19 CARM1 CAV2 CBLL2 CBR1 CCDC102A CCDC106 CCDC124 CCDC14 CCDC152 CCDC77 CCL16 CCNK CCNQ CD151 CDC42EP5 CDH11 CDH22 CDK15 CDK2AP2 CDK6 CDK9 CENPB CEP19 CEP95 CFAP263 CFAP44 CHAMP1 CHCHD10 CHCHD2 CHMP1B CHODL CHP2 CHRM2 CHRNA2 CHST2 CHUK CIAO2B CIZ1 CLDN16 CLIC3 CLMP CLPTM1 CNOT12 CNOT3 CNPY3 CNTNAP1 COCH COG7 COL10A1 COL12A1 COL15A1 COL1A1 COL1A2 COL27A1 COL4A5 COLEC10 COMMD1 COPB2 COPE COX17 COX5B COX8A CPT1A CPXM1 CRHBP CRISPLD1 CSNK2A2 CST8 CUL2 CXCL1 CYP20A1 CYP2S1 CYP3A43 DAGLB DENND4B DGAT1 DHCR7 DHX36 DIS3L DLST DNAAF2 DNAJC19 DNASE2 DNTTIP1 DOK4 DPYSL3 DRAP1 DTD1 DTX2 DUS4L EBNA1BP2 ECD ECSIT EDEM2 EDIL3 EEF1AKMT3 EFEMP2 EIF2S2 EIF3I EIF4EBP1 EIF4G1 EIF5A ELAVL2 EMC8 EMD EMILIN1 EML1 EN1 ENGASE ENKUR EPHX1 EPPK1 EPS8 ERCC4 ERF ERGIC3 ERI3 ERICH6 ESPNL EVA1B EXOSC4 FAAP24 FADD FAIM FAM135B FAM178B FAM185A FAM20B FANCC FANCG FBLN2 FERMT2 FIP1L1 FIS1 FKBP14 FKBP2 FLII FLNA FLYWCH2 FMO4 FMOD FNBP4 FNDC1 FOXF2 FPR3 FRMD8 FSCN1 FSHR FUT8 FZD2 G6PD GABPB2 GARIN2 GARNL3 GATAD1 GDE1 GET3 GFUS GINM1 GLRX5 GNB1 GNB2 GPBP1L1 GPI GPR101 GPR156 GPR19 GPR27 GPR52 GREB1L GRID1 GRINA GSDMB GSTA5 GTF2F1 GTF2H4 H1-10 H2BC9 H3C6 HACE1 HAT1 HCFC1R1 HCK HDAC8 HDGFL1 HEBP1 HECTD4 HECW1 HIRA HM13 HMGCS1 HNRNPF HOXD13 HPCAL1 HSF1 HSP90AB1 HSP90B1 HSPA4 HSPA5 HSPB1 HSPG2 HTR3C ICAM1 ID1 IDH3G IFNE IFT57 IFT70A IGFBP2 IGFBP3 IGFBP4 ILF2 IMP3 IMPA2 INHBB INHBC INPP1 INPP5E INTS6L IQCC IQGAP3 IRAK4 IRX1 IRX2 ISLR ISY1 ITGA5 ITGB4 ITPRIPL1 ITSN1 JCHAIN JOSD2 JUNB KANSL3 KCNJ1 KCNMB3 KDELR3 KDM1A KGD4 KHDC1 KHDC4 KIAA1210 KIAA1549L KISS1R KLF14 KLF15 KLHDC3 KMT2E KRABD3 KRI1 KRIT1 KRT23 KRT73 KRT8 KYAT1 L3MBTL4 LAMB1 LAMTOR1 LCA5L LDAF1 LENEP LENG1 LGALS1 LHX8 LILRA3 LLPH LONP1 LONRF3 LOXL1 LPCAT3 LRFN3 LRRC17 LRRC25 LRRC42 LRRC69 LRWD1 LSM5 LSR LXN LY6E LYRM4 LYSET MACO1 MAD1L1 MAGEA1 MAGEA11 MAGEA3 MAGEA6 MAP1B MAP1S MAP4K2 MAP6 MAP7D2 MAPK10 MAZ MBD6 MBTPS1 MCFD2 MCHR2 MED12L MED30 MED6 MFAP2 MGLL MGST1 MICOS13 MID1IP1 MIF MIX23 MKRN1 MMP26 MNAT1 MOB3B MORN2 MPG MPP3 MPST MPV17L MRAP2 MROH2B MRPL19 MRPL2 MRPL34 MRPL40 MRPS10 MRPS12 MRPS2 MRPS34 MRPS7 MRTO4 MSC MSL2 MTCL1 MTFMT MVP MXRA8 MYDGF MYH9 MYSM1 MZB1 NAA25 NAXE NCAPD2 NCBP1 NDUFB10 NDUFB4 NDUFS4 NDUFS8 NDUFV2 NEU1 NEU3 NFKB1 NFKBIB NFYC NID2 NINL NKAIN3 NLRP9 NME4 NOB1 NOS1AP NOVA1 NPC2 NR1H2 NRBF2 NRBP1 NSMCE3 NT5E NTHL1 NUBPL NUCB1 NUDCD2 NUP153 NUTF2 NUTM1 ODF1 OGDH OGT OPALIN OPHN1 OR1F1 OR1J2 OR51E1 OR51I2 OR6A2 OSGEP OSTF1 P2RY1 P3H3 P3H4 P4HB PABIR2 PACS2 PAK1IP1 PAM16 PAN3 PARP14 PAXX PBK PBOV1 PCBD1 PCF11 PDAP1 PDCD5 PDE3B PDGFC PDIA3 PDIA5 PEX10 PFDN5 PHF23 PHLPP2 PIBF1 PIGH PIGX PIK3CA PJVK PKHD1 PKM PKN1 PKN3 PLAAT1 PLAC1 PLD3 PLEC PLEKHG4B PLIN2 PLOD1 PLPBP PLPP2 PLTP PM20D1 PMFBP1 PMP22 PODXL2 POLD2 POLD4 POLR2F POLR2J POLR3K POMK POR POSTN PPDPF PPP1CA PPP1R14B PPP1R16A PPP1R2 PPP2R1A PPP3R1 PPP4R3A PPRC1 PRAME PRCC PRCD PRDM12 PRDM14 PRKCD PRKDC PRKG2 PRMT1 PRMT7 PROCR PRPF19 PRR7 PRRC2A PRRX1 PSENEN PSKH2 PSMA7 PSMC3 PSMC4 PSMD11 PSMD3 PSMD8 PSPH PTK7 PTMS PTPRT PURG PXMP4 RAB26 RAB39A RAB5C RAB8A RAD23A RANBP1 RANBP3 RARRES1 RASA3 RASGEF1B RASGRF1 RBBP5 RBM38 RBM42 RBP1 RCVRN RELB RFPL3 RGSL1 RHBDD2 RHOA RIPK2 RMND1 RNF13 RNPEP RP1L1 RPL19 RPL23 RPL36AL RPL39L RPN1 RPP25 RPS5 RRAS RRBP1 RRS1 RSL1D1 RUVBL1 RYK RYR3 S100A6 SAFB SAMD15 SART1 SAV1 SCFD1 SCGB2B2 SCN2A SCO1 SDC2 SDF2L1 SDF4 SEC16B SEC61A1 SEC61G SELENOP SELENOT SERINC1 SERPINH1 SERTAD3 SF3B5 SF3B6 SFRP2 SGCE SGSM2 SH3BP5L SIGLEC6 SIRPB1 SIVA1 SLC10A1 SLC13A5 SLC16A3 SLC1A5 SLC22A3 SLC23A1 SLC25A1 SLC26A9 SLC2A4RG SLC38A9 SLC39A7 SLC50A1 SLC51A SLC6A16 SLC7A9 SLTM SMARCB1 SMIM19 SNAPC1 SNX16 SNX9 SPATA18 SPATA46 SPATS1 SPIN3 SPMAP2 SPNS1 SPON2 SPSB3 SPTBN2 SRD5A1 SRFBP1 SS18 SS18L1 SSB SSR3 ST3GAL3 ST6GALNAC4 STARD3 STARD7 STEAP1 STIP1 STOML1 STOML2 STT3A STXBP3 STYK1 SUGCT SULF1 SULF2 SYNGR2 SYNGR3 TAF12 TANGO2 TAPBPL TARS2 TAS2R4 TAS2R8 TBX19 TCF15 TCHP TCP11L2 TEAD2 TERF1 TESK2 TEX19 TEX55 TFAP2E TFDP2 TGFB1 THAP4 THBS1 THOC6 THY1 TIGD5 TIGD7 TIMM44 TIMP2 TMEM101 TMEM11 TMEM256 TMEM95 TMEM98 TMTC1 TMX3 TNFRSF1A TOM1 TOMM22 TOMM40 TPRA1 TPRG1 TRHR TRIM41 TRPV4 TSACC TSEN15 TSNAXIP1 TSPYL5 TSSK3 TTC17 TTC21B TTC23L TTLL13 TUBB TUBB4A TUBG1 TXNDC2 UBE2L3 UBE2M UBE2T UCHL3 UFD1 UFSP2 ULBP2 URI1 USH1G USP10 USP39 USP5 UTP3 UVSSA VAMP1 VARS1 VASP VCAN VDAC1 VEGFB VKORC1L1 VPS28 VPS4B WDR70 WWP2 WWTR1 XKRX XRN2 XXYLT1 YIPF5 YKT6 YWHAH YY1AP1 ZBTB26 ZBTB41 ZC3H18 ZCRB1 ZFAND3 ZFC3H1 ZFPL1 ZKSCAN8 ZMAT5 ZMIZ2 ZNF2 ZNF205 ZNF236 ZNF280A ZNF280B ZNF285 ZNF311 ZNF337 ZNF423 ZNF430 ZNF488 ZNF518A ZNF541 ZNF582 ZNF606 ZNF639 ZNF768 ZNF778 ZNF793 ZNF81 ZNF836 ZNF843 ZSCAN21 ZSCAN22

Column: pone.0218989.s006.xlsx-S4B_File-Unnamed_2
Genes (261): AAMP ABHD12 ACO2 ACTN4 ADRM1 AKR1E2 AKT1 ALKBH4 AP2M1 APH1A ARL13B ARL16 ARL8A ARMC10 ARPC1A ASCC2 ASIC1 ATG3 ATP13A5 ATP5MC2 BAX BCL3 BOD1 BRCC3 BRD7 BTBD18 BTNL2 CACNG4 CARD19 CARM1 CBLL2 CCDC102A CCDC106 CCDC14 CCDC152 CCDC77 CCL16 CCNK CDK2AP2 CEP19 CEP95 CFAP44 CHAMP1 CHCHD10 CHCHD2 CHMP1B CHP2 CHRNA2 CIZ1 CLDN16 CLPTM1 COG7 COPB2 COX17 COX5B COX8A CSNK2A2 CUL2 CXCL1 CYP20A1 CYP3A43 DENND4B DHX36 DLST DNAJC19 DNASE2 DTD1 DTX2 ECSIT EDEM2 EIF2S2 EIF4G1 EMD EPHX1 ERICH6 FAAP24 FAIM FAM185A FAM20B FANCC FANCG FLII FLYWCH2 GARIN2 GDE1 GET3 GNB1 GNB2 GPI GPR156 GPR19 H1-10 HCK HDAC8 HECTD4 HM13 HMGCS1 HSPA4 HTR3C ICAM1 ID1 IDH3G INPP1 INPP5E INTS6L IQCC IQGAP3 ISY1 ITPRIPL1 JUNB KCNMB3 KGD4 KLF15 KRIT1 KRT73 KRT8 KYAT1 L3MBTL4 LCA5L LENG1 LONRF3 LPCAT3 LY6E MACO1 MAP7D2 MAPK10 MED12L MED30 MID1IP1 MIX23 MKRN1 MRPL34 MRPL40 MSL2 NCAPD2 NDUFB4 NDUFS4 NFYC NINL NKAIN3 NOVA1 NR1H2 NTHL1 NUBPL NUCB1 NUDCD2 OGT OPHN1 OR51E1 OSGEP P2RY1 PABIR2 PAN3 PARP14 PAXX PBK PBOV1 PIGX PIK3CA PKN1 PKN3 PLAAT1 PLEKHG4B PLIN2 PLPBP PLPP2 PODXL2 POLR3K PPP1R16A PPP1R2 PPP4R3A PRCC PRCD PRKCD PRKDC PRMT1 PRRX1 PSMD11 PSPH PXMP4 RAB26 RAB39A RANBP3 RARRES1 RASGEF1B RBM38 RELB RFPL3 RHOA RMND1 RNF13 RNPEP RPL39L RPN1 RPP25 RUVBL1 RYK RYR3 SART1 SAV1 SCFD1 SERINC1 SERTAD3 SIVA1 SLC26A9 SLC38A9 SLC51A SLC6A16 SLC7A9 SMIM19 SNX16 SPATA18 SPIN3 SPSB3 SPTBN2 SRD5A1 SS18 SS18L1 STARD7 STXBP3 STYK1 SYNGR2 SYNGR3 TBX19 TERF1 TESK2 TEX19 TEX55 TFDP2 THAP4 TIGD5 TIGD7 TRIM41 TTC21B TTC23L UBE2M UBE2T USP10 USP39 USP5 VAMP1 WDR70 WWP2 XRN2 XXYLT1 YY1AP1 ZC3H18 ZFC3H1 ZMIZ2 ZNF280B ZNF285 ZNF488 ZNF541 ZNF606 ZNF639 ZNF768 ZNF778 ZNF793 ZNF81 ZSCAN21 ZSCAN22

Column: pone.0218989.s006.xlsx-S4C_File-Unnamed_2
Genes (167): ACTN1 ACTN4 AKT1 ALG12 AMN1 ANO1 AP2M1 APH1A ARL13B ARL8A ARMC10 ARPC1A ASCC2 ATG3 ATP13A5 BOP1 BORCS5 CCNK CCNQ CDK2AP2 CDK9 CEP19 CHCHD2 CHMP1B CIZ1 CLDN16 CNOT3 COPB2 CPT1A DAGLB DGAT1 DHCR7 DHX36 DLST DNAJC19 DTD1 DUS4L ECD EDEM2 EIF4G1 EPS8 ERGIC3 FADD FAIM FAM185A FAM20B FBLN2 FIP1L1 FSCN1 GABPB2 GATAD1 GFUS GNB1 GRINA GTF2H4 H2BC9 HM13 HSF1 IFT57 IFT70A IRX2 ISY1 KANSL3 KCNMB3 KIAA1210 KRIT1 LAMTOR1 LENEP LPCAT3 LRRC69 LRWD1 LY6E MAGEA11 MED12L MED30 MED6 MGST1 MIX23 MKRN1 MRPL19 MSL2 MTCL1 MYH9 NAA25 NCAPD2 NCBP1 NDUFB4 NDUFV2 NEU1 NOS1AP OSTF1 P2RY1 PDAP1 PIGX PIK3CA PLAAT1 PLEC PLEKHG4B PLPBP POLR2J POR PPP1CA PPP1R16A PPP1R2 PPP3R1 PPP4R3A PRKDC PRRC2A PSMD3 PSPH RANBP3 RBBP5 RHBDD2 RHOA RIPK2 RNF13 RNPEP RPL39L RPN1 RRS1 RUVBL1 RYK SART1 SCFD1 SEC61G SERPINH1 SIRPB1 SLC39A7 SLC50A1 SNAPC1 SNX16 SPATA46 SRD5A1 SS18 SS18L1 STARD7 STOML2 TAF12 TANGO2 TARS2 TERF1 TFDP2 TIGD5 TMTC1 TMX3 TNFRSF1A TRHR TSEN15 UBE2L3 UFSP2 URI1 USP10 USP5 VKORC1L1 VPS28 WDR70 WWP2 WWTR1 XRN2 XXYLT1 YKT6 YY1AP1 ZBTB41 ZC3H18 ZFAND3 ZNF639 ZSCAN21

Column: pone.0218989.s006.xlsx-S4D_File-Unnamed_2
Genes (62): BCL3 BRCC3 BTBD18 CCDC106 CCDC14 CEP95 CFAP44 CHCHD10 DNASE2 DTX2 FAAP24 FANCC GET3 ICAM1 INPP1 INTS6L IQCC IQGAP3 KGD4 KYAT1 L3MBTL4 LCA5L MAP7D2 MRPL34 NDUFS4 NFYC NINL NOVA1 NUDCD2 OPHN1 OSGEP PBK PKN3 PODXL2 POLR3K PRCD PRMT1 PRRX1 RAB26 RASGEF1B RBM38 RELB RPP25 RYR3 SLC26A9 SLC51A SLC6A16 SPATA18 SPIN3 STXBP3 STYK1 SYNGR2 SYNGR3 TESK2 TIGD7 TTC23L UBE2T ZMIZ2 ZNF488 ZNF541 ZNF606 ZSCAN22

Column: pone.0218989.s012.xlsx-S10A_File-Unnamed_7
Caption: Meta-analysis identified 2386 genes (Up = 1767; Down = 619) in oropharynx samples (**S10A File**)  Database annotation of significant gene entities and from oropharyngeal cancer.List of differentially expressed genes obtained from Oropharyngeal cohort (A). List of Gene Ontology categories from TOPPFUN enrichment analysis for Oropharyngeal cohort (B). List of KEGG and Reactome pathways obtained from TOPPFUN enrichment analysis for Oropharyngeal cohort (C).(XLSX)  Click here for additional data file
Genes (2261): A2ML1 AAMP AARS1 AATF ABAT ABCA12 ABCA5 ABCA8 ABCC1 ABCF1 ABCF2 ABCF3 ABHD18 ABI3BP ABL2 ABLIM1 ABT1 ACAA2 ACCS ACD ACLY ACO2 ACOT13 ACOT7 ACOT9 ACTA1 ACTA2 ACTC1 ACTN1 ACTN2 ACTRT3 ACVR1 ADA ADAM12 ADAM23 ADAM28 ADAM33 ADAMTS12 ADAMTS2 ADGRD2 ADGRE1 ADGRG1 ADGRG2 ADGRV1 ADH1B ADH7 ADIPOR1 ADK ADORA2B ADRA2A ADRM1 AEBP1 AFAP1L1 AFAP1L2 AGBL5 AGL AGRN AGT AGTRAP AHSA1 AJUBA AKAP10 AKIRIN2 AKR1B1 ALDH1B1 ALDOA ALDOC ALG3 ALKBH5 ALMS1 ALOX5AP ALPK1 ALX1 ALYREF ANGPT2 ANGPTL2 ANGPTL4 ANKRA2 ANKRD13A ANKRD2 ANKRD35 ANKRD36B ANKRD44 ANLN ANO1 ANPEP ANTXR1 ANXA4 ANXA5 ANXA9 AP1S1 AP2B1 AP2M1 AP2S1 APCDD1L APLN APLP2 APMAP APOC1 APOE APOL1 APOL2 APOL4 APOO APP APRT AQP3 AQP9 ARF3 ARFRP1 ARGLU1 ARHGAP30 ARHGAP32 ARL2BP ARMC10 ARPC1A ARSI ARSJ ARTN ASAP2 ASB5 ASCC1 ASF1B ASH1L ASH2L ASPHD1 ASPN ASTN2 ATAD2 ATF7IP ATG101 ATG16L2 ATM ATOSA ATP13A4 ATP1B3 ATP2A3 ATP6V0B ATP6V0D1 ATP6V1B2 ATP6V1C1 ATP8A1 ATP8B1 ATRN ATRX ATXN7 AUNIP AURKA AURKB AVEN AVPI1 AXL B3GALT5 B3GNT9 BAG2 BAIAP2L2 BAMBI BANF1 BATF2 BAX BAZ2B BCAS1 BCAT1 BCHE BCKDK BCL11A BCL2L12 BCL7C BDKRB1 BDKRB2 BEND3 BEX1 BEX3 BGN BICDL2 BICRAL BID BKGD BLACAT1 BLNK BLTP1 BMP1 BMP2 BNC1 BNIP3 BOLA3 BPNT2 BPTF BRD3OS BRF2 BRMS1 BRMS1L BSG BST2 BTAF1 BTBD18 BTG3 BTNL9 BUB1 BUD31 BYSL C11orf24 C11orf96 C12orf56 C12orf75 C14orf119 C15orf62 C16orf54 C1GALT1 C1QA C1QB C1QC C1QTNF12 C1QTNF6 C1S C1orf122 C1orf198 C1orf216 C3AR1 C3orf80 C5AR1 C6orf132 C6orf141 C8orf33 CA2 CA9 CABYR CALB1 CALCRL CALU CAMK1D CAMSAP2 CAPN14 CAPN3 CARD10 CARD18 CARD19 CARMIL1 CASK CAV1 CAV2 CAVIN1 CAVIN3 CAVIN4 CBFA2T2 CBFB CBR4 CBX2 CBX7 CCAR1 CCDC146 CCDC152 CCDC167 CCDC3 CCDC34 CCDC69 CCDC71L CCDC8 CCDC85B CCDC86 CCDC92 CCDC9B CCL11 CCL13 CCL18 CCL2 CCL24 CCL4 CCL7 CCL8 CCN4 CCNA1 CCNA2 CCNB1 CCNB2 CCNT2 CCR10 CCRL2 CCT2 CCT4 CCT5 CD109 CD14 CD163 CD177 CD274 CD276 CD320 CD3G CD58 CD70 CDA CDC20 CDC25A CDC25C CDC26 CDC42 CDC42EP1 CDC42SE1 CDC45 CDC6 CDCA3 CDCA4 CDCA5 CDCA8 CDH11 CDH3 CDK1 CDK13 CDK2 CDK2AP2 CDK4 CDK5 CDK6 CDK9 CDKAL1 CDKN1A CDKN2AIP CDKN3 CDR2L CDSN CDT1 CEACAM7 CEBPB CELF2 CEMIP CENATAC CENPF CENPH CENPN CENPV CEP120 CEP126 CEP19 CEP350 CEP55 CEP85L CERCAM CERS2 CFAP20 CFAP251 CFAP44 CHAF1B CHCHD2 CHCHD6 CHD9 CHEK1 CHGB CHI3L1 CHIC2 CHKB CHMP1B CHN1 CHPF CHRDL1 CHRNA5 CHST11 CHST3 CHST7 CHSY3 CIAO2B CIBAR1 CISD1 CISD3 CITED4 CKAP2L CKAP4 CKAP5 CKB CKS1B CKS2 CLC CLCA4 CLDN1 CLEC11A CLEC5A CLEC7A CLIC3 CLIC4 CLIP2 CLK1 CLK4 CLMB CLMP CLN3 CLPB CLPP CLSTN2 CLU CMBL CMC2 CMPK2 CMSS1 CMTR2 CMYA5 CNIH4 CNN3 CNTNAP2 CNTRL COA6 COA8 COCH COL10A1 COL11A1 COL12A1 COL15A1 COL17A1 COL18A1 COL1A1 COL1A2 COL3A1 COL4A1 COL4A2 COL4A6 COL5A1 COL5A2 COL5A3 COL6A1 COL6A2 COL6A3 COL7A1 COL8A1 COL8A2 COLEC11 COLGALT1 COMP COMT COPE COPG1 COPRS COPZ2 COQ7 CORO1C COX6A1 COXFA4L2 COXFA4L3 CPA3 CPEB4 CPT1A CPT1C CPXM1 CRACDL CRACR2A CRADD CRBN CREB3 CREBRF CRISPLD2 CRLF1 CRNN CROT CRYZL1 CSAD CSF2 CSF3R CSPG4 CSRP3 CST1 CST2 CTAG2 CTHRC1 CTPS1 CTSC CTSK CTSL CTSV CTXN1 CUEDC2 CXCL1 CXCL10 CXCL11 CXCL12 CXCL16 CXCL2 CXCL3 CXCL5 CXCL6 CXCL8 CXCL9 CXXC5 CYB5R1 CYB5R2 CYBB CYC1 CYP26A1 CYP27B1 CYP2E1 CYP3A5 CYP4B1 CYP4X1 CYSRT1 CYSTM1 D2HGDH DACT1 DAD1 DAPP1 DARS2 DBN1 DBT DCBLD1 DCBLD2 DCLRE1C DCN DCTPP1 DCUN1D1 DCUN1D5 DDA1 DDIT4 DDOST DDX3Y DDX60 DEDD DENND1A DENND2D DENND4B DENND4C DEPDC1 DESI1 DHCR7 DHFR2 DHRS2 DHRS7 DHRSX DHX9 DIAPH3 DIP2A DIS3L2 DKK1 DKK3 DLG4 DLGAP5 DLX5 DMKN DMTF1 DMXL1 DNAAF5 DNAH17 DNAJB11 DNAJB14 DNAJB5 DNAJC14 DNAJC19 DNMT3B DNTTIP1 DOCK8 DOCK9 DOLK DPF2 DPP3 DRAM1 DRAP1 DRG1 DSG2 DTD1 DTL DUOX1 DUS4L DUSP10 DUSP14 DUSP9 DVL3 DYNC1I1 DYRK1B DYRK3 DYSF E2F7 EBF1 EBLN2 ECD ECE2 ECHDC2 ECM1 ECT2 EDARADD EDEM2 EDN2 EDNRA EEFSEC EFHC1 EFNA1 EFNB1 EGFL6 EGFR EGLN3 EGR3 EHD2 EHF EIF1AY EIF2AK3 EIF2S2 EIF4EBP1 EIF4G1 EIF5A EIF5A2 ELAPOR2 ELAVL1 ELFN1 ELL3 ELP5 EMC10 EMC8 EMG1 EMILIN1 EMILIN2 EML1 EML6 EMP1 EMP3 EN1 ENAH ENDOU ENG ENO1 ENO2 ENPEP ENTPD4 ENTREP1 ENY2 EP300 EPC1 EPDR1 EPHB4 EPHX2 EPM2AIP1 EPPK1 EPS8L1 EPSTI1 EPYC ERAL1 ERF ERFE ERI3 ERVMER34-1 ESF1 ESM1 ETV4 ETV5 ETV7 EVA1A EVA1B EVPL EXO1 EXOC6B EXOSC4 EXOSC5 EXPH5 EXT1 EXT2 EXTL3 EZH1 F2RL2 F5 FABP3 FABP4 FABP5 FABP7 FADD FADS2 FAM107A FAM107B FAM131A FAM13B FAM161B FAM167B FAM185A FAM20C FAM221A FAM3B FAM3D FAM43A FAP FAR1 FARSA FAT1 FAXC FBLIM1 FBLN1 FBLN2 FBN1 FBN2 FBXO17 FBXO5 FBXO6 FBXW12 FCER1G FCN1 FDCSP FDX2 FEN1 FERMT1 FERMT2 FEZ1 FFAR2 FGD6 FGF19 FGFR3 FHL2 FHL3 FIBP FILIP1L FIRRM FIS1 FJX1 FKBP10 FKBP4 FKBP6 FKBP7 FKBP9 FKBPL FLNA FLOT1 FMNL2 FMO2 FMO3 FMOD FN1 FNBP1 FNBP4 FNDC1 FOLR3 FOSL1 FOSL2 FOXC2 FOXD1 FOXF2 FOXL2 FOXM1 FOXO1 FOXO6 FPR1 FPR2 FPR3 FRMD4B FSCN1 FST FSTL3 FTH1 FTL FUCA2 FUS FUT1 FUT6 FUT8 FUZ FXR1 FYRD1 FYTTD1 FZD1 FZD2 FZD6 G0S2 G6PD GAA GABARAPL2 GABRP GABRR1 GADD45GIP1 GAK GAL GALNT12 GALNT15 GALNT18 GALNT2 GAP43 GARIN5A GAS1 GATA6 GBP5 GBP6 GDAP2 GDPD3 GEMIN2 GEMIN7 GET3 GFPT2 GGNBP2 GGT5 GGT6 GIMAP7 GINS2 GINS3 GJA1 GJB5 GJC1 GKAP1 GLCCI1 GLDC GLIS2 GLMP GLO1 GLRX2 GLRX3 GLT8D2 GLUD1 GLUD2 GMNN GMPPA GMPS GNA12 GNB2 GNB4 GNE GNL3L GNLY GNPNAT1 GNRH1 GOLGA4 GOLGA7B GOLGA8N GPALPP1 GPC4 GPC6 GPD1L GPI GPNMB GPR158 GPR161 GPR176 GPR27 GPR39 GPR68 GPR84 GPRASP1 GPX7 GPX8 GRAMD1C GRB10 GREM1 GRHL1 GRHL3 GRINA GRP GSAP GSDMB GSDME GSTM3 GSTO1 GTF2F1 GTF2H3 GTF2H4 GUCY1B1 GXYLT2 GYG1 H1-10 H1-2 H2AC25 H2BC12 H2BC12L H2BC5 H2BC9 HACD1 HAS2 HASPIN HAT1 HAUS2 HCFC1R1 HDGF HDGFL3 HEPH HERC5 HES4 HEXB HEY1 HIBADH HILPDA HIP1 HJURP HK3 HLF HLTF HLX HMG20B HMGA2 HMGB3 HMOX1 HMOX2 HNRNPF HOMER3 HOPX HOXA1 HOXA10 HOXA3 HOXA4 HOXA7 HOXB7 HOXB9 HOXC10 HOXC13 HOXC6 HOXC9 HOXD10 HOXD11 HOXD13 HPGD HPGDS HPRT1 HRH1 HS3ST3A1 HSD11B1 HSD17B6 HSF1 HSP90AB1 HSPA2 HSPB3 HSPB8 HSPH1 HTATIP2 HTRA1 HTRA3 HYAL2 HYCC2 IBSP ICAM1 ICMT ID1 ID3 IDNK IER5L IFI27 IFI27L2 IFI35 IFI44 IFI44L IFI6 IFIT1 IFIT2 IFIT3 IFITM3 IFT22 IGF2BP3 IGFBP3 IGFBP4 IGFL1 IGFL2 IGSF11 IGSF8 IGSF9 IKBKB IKZF2 IL11 IL12RB2 IL13RA2 IL15RA IL18 IL1B IL1RAP IL20 IL24 IL32 IL33 IL36G IL6 IL7 ILF2 ILRUN IMP4 IMPA2 IMPDH1 INHBA INHBB INTS12 INTS6 INTS6L IPCEF1 IQGAP3 IRAG2 IREB2 IRF6 IRS1 IRX4 ISG15 ISLR ISOC1 ISOC2 ITGA3 ITGA5 ITGA6 ITGB1 ITGB4 ITGB5 ITM2C ITSN2 JCHAIN JMJD1C JOSD1 JOSD2 JPT1 KANK4 KANSL1 KAT2B KATNBL1 KCNJ15 KCNJ8 KCNS3 KCTD11 KCTD15 KCTD5 KDELR2 KDELR3 KDF1 KDM1A KDM4C KDM5B KDM5D KHDC1L KIF14 KIF18A KIF20A KIF22 KIF26B KIF2C KIF3C KIF4A KIFAP3 KIFC1 KIRREL1 KISS1R KLF2 KLF5 KLF8 KLHDC1 KLHDC3 KLHDC7B KLHL13 KLHL3 KLHL6 KLK14 KLK5 KLRF1 KNSTRN KPNA5 KREMEN2 KRT1 KRT13 KRT16 KRT4 KRT75 KRT78 KRTDAP L3HYPDH LAGE3 LAIR2 LAMA1 LAMA2 LAMA3 LAMB1 LAMB3 LAMC1 LAMC2 LAMP5 LAMTOR2 LAMTOR4 LANCL2 LAP3 LAPTM4B LARP6 LAYN LCLAT1 LCOR LCORL LDAF1 LDHA LDHC LDLRAD3 LEAP2 LEMD1 LGALS1 LGALS3BP LGALSL LHFPL2 LHX1 LIF LIFR LILRA3 LILRB4 LIMD1 LIN28B LIPG LMBR1 LMCD1 LMNA LMNB2 LMO2 LMO7 LMOD2 LNP1 LNPEP LNX1 LOX LOXL1 LOXL2 LOXL3 LPAR3 LPIN1 LRFN3 LRP12 LRP3 LRP5 LRRC15 LRRC17 LRRC32 LRRC41 LRRC42 LRRC59 LRRC69 LRRFIP1 LRRK2 LSM12 LSM2 LSM4 LSR LTB4R2 LTBP1 LTBR LTF LTO1 LUC7L3 LURAP1L LY6E LY6K LYPD1 LYPD5 LYRM4 LYRM7 LYSMD1 LZIC MAB21L4 MACF1 MACROH2A2 MAD1L1 MAD2L1 MAD2L1BP MAD2L2 MAGEA1 MAGEA10 MAGEA11 MAGEA12 MAGEA4 MAGEB2 MAGI1 MAL MAMDC2 MAML2 MANSC1 MAP3K13 MAP3K8 MAP7D1 MAP7D2 MAPKAPK5 MAPRE1 MAPRE3 MARCO MARK4 MARVELD1 MAST4 MB21D2 MBTD1 MCM10 MCM2 MCM3 MCM4 MCM7 MDFI MDK MDM4 MECR MED10 MED20 MED30 MEDAG MEIOC MEIS1 MEIS2 MELK MELTF MEST MET METTL26 MEX3A MEX3D MFAP2 MFAP5 MFGE8 MICAL2 MICU2 MIF MIGA2 MINDY1 MINPP1 MIX23 MKI67 MLF1 MLF2 MLLT11 MMD MMGT1 MMP1 MMP10 MMP11 MMP12 MMP13 MMP14 MMP2 MMP3 MMP7 MN1 MND1 MNDA MNX1 MOCS3 MPHOSPH6 MPHOSPH8 MPP1 MPV17 MPZL1 MRC1 MRGBP MRPL11 MRPL13 MRPL14 MRPL15 MRPL17 MRPL2 MRPL21 MRPL24 MRPL36 MRPL37 MRPL38 MRPL4 MRPL42 MRPL44 MRPL47 MRPL52 MRPL55 MRPL58 MRPS12 MRPS17 MRPS2 MRPS23 MRPS28 MRPS34 MRPS7 MRPS9 MS4A4A MSANTD2 MSANTD3 MSC MSH2 MSLN MSR1 MSRB1 MSX2 MT1E MT1F MT1G MT1H MT1HL1 MT1X MT2A MTA2 MTFMT MTFR1 MTMR11 MTMR9 MUC15 MUC4 MUCL1 MVD MX1 MXRA5 MXRA8 MYBL2 MYC MYCBP2 MYDGF MYF6 MYH1 MYH10 MYH9 MYL11 MYL2 MYL9 MYLIP MYO10 MYO1B MYO6 MYOZ2 MYSM1 NAA16 NAA25 NAB2 NAGS NAIP NANOS1 NANP NAT14 NAXE NBDY NBEA NBEAL2 NCAPD2 NCAPH NCBP1 NCBP2 NCBP2AS2 NCF2 NCOA2 NDRG1 NDRG4 NDUFA5 NDUFB10 NEB NEDD4 NEDD8 NEFL NEFM NEK2 NEK8 NEMF NES NETO2 NEU1 NFATC2 NFATC2IP NFE2L1 NFIA NFIL3 NFKBIL1 NFYC NGEF NGFR NICOL1 NID1 NID2 NINJ1 NINJ2 NIPAL4 NIPSNAP1 NKD2 NKTR NKX2-5 NLN NLRP7 NMB NME1 NME4 NME7 NMI NOB1 NOCT NONO NOX4 NPC2 NPM3 NPNT NPTX2 NPW NR1D2 NR1H2 NR2C2 NR3C2 NRBF2 NREP NRG1 NRIP3 NRP2 NSFL1C NSUN6 NTAQ1 NTHL1 NTMT1 NUAK1 NUCB2 NUDC NUDCD1 NUDT1 NUDT11 NUDT13 NUDT14 NUP155 NUP58 NUP93 NUPR1 NUSAP1 OAS1 OAS2 OAS3 OASL OAZ2 OCIAD2 ODC1 ODF2 OGDHL OGFRL1 OIP5 OLFM4 OLFML2B OLFML3 OLR1 ORC1 ORC3 ORC5 ORMDL2 OSGIN2 OSM OSMR OST4 OSTC P2RX4 P2RY14 P3H1 P3H2 P3H3 P3H4 P4HA1 PABPC1L PADI1 PAFAH1B3 PAICS PAK2 PAN3 PANX1 PAQR4 PARP9 PARVB PATL2 PAXBP1 PBK PCBD1 PCCB PCDH17 PCDHB11 PCDHB13 PCDHB14 PCDHB3 PCDHB5 PCDHB6 PCNX3 PCOLCE PCOLCE2 PCSK1N PCSK9 PDAP1 PDCD1LG2 PDCD2L PDCD5 PDCD7 PDGFA PDGFC PDGFRB PDGFRL PDIA4 PDIA6 PDK2 PDK4 PDLIM4 PDLIM7 PDPN PECR PEF1 PEG10 PELI3 PELO PEMT PER2 PER3 PES1 PEX5 PFDN2 PFKM PFKP PFN2 PGAM5 PGCKA1 PGF PGK1 PGP PGRMC1 PHB1 PHF13 PHIP PHLDA3 PHLDB2 PHYKPL PI15 PIAS1 PIGX PIK3C2B PILRA PIMREG PIP4K2C PIPOX PITX1 PJA1 PKM PKMYT1 PKP1 PLA2G7 PLAC1 PLAC8 PLAGL1 PLAT PLAU PLAUR PLD3 PLEC PLEK2 PLEKHG4B PLEKHH2 PLK1 PLOD1 PLOD2 PLOD3 PLPP4 PLSCR1 PLTP PMEPA1 PMP22 PNISR PNLIPRP3 PNMA8A PNO1 PNP PNPT1 POFUT4 POGLUT2 POLD2 POLDIP2 POLE4 POLR2D POLR2F POLR2I POLR2L POLR3D POLR3K POMGNT1 PON2 PON3 POP7 POPDC3 POSTN PPBP PPFIA1 PPIB PPIC PPIF PPIP5K2 PPL PPM1G PPM1K PPP1CA PPP1R12B PPP1R14A PPP1R14B PPP1R14C PPP1R3B PPP1R3E PPP2R1A PPP3R1 PPP4C PPP4R4 PPP5C PRAF2 PRAME PRC1 PRCC PRELID1 PRELID3A PRICKLE3 PRIM1 PRKCSH PRMT1 PRMT5 PROCR PROK2 PRPF38B PRPF4 PRPF40B PRPS1 PRR11 PRR16 PRR3 PRR7 PRR9 PRRX1 PRRX2 PRSS21 PRSS27 PRTFDC1 PRXL2C PSAT1 PSD3 PSENEN PSMA1 PSMB2 PSMB3 PSMB5 PSMB6 PSMC3 PSMC4 PSMD1 PSMD10 PSMD11 PSMD14 PSMD2 PSMD3 PSMD8 PSME3 PSMG1 PSMG3 PSRC1 PTGDS PTGFRN PTGIS PTGS2 PTHLH PTK6 PTK7 PTMS PTP4A1 PTP4A3 PTPN12 PTPN13 PTPRG PTRH1 PTTG1 PTX3 PUF60 PUS7 PXDN PXMP2 PYROXD1 QNG1 RAB11FIP3 RAB31 RAB32 RAB5C RAB7B RAB8A RABAC1 RABGAP1L RAC3 RAD23A RAD51 RAD51AP1 RAD51C RAI14 RALGAPA2 RAN RANBP1 RANGAP1 RAPGEF6 RAPGEFL1 RASA2 RASEF RASSF6 RASSF8 RAVER2 RBL2 RBM20 RBM25 RBM26 RBM41 RBM42 RBM5 RBM6 RBMS3 RBP1 RCAN1 RCAN3 RCC1 RCC1L RCN1 RCN3 RELA RELCH RFC2 RFC4 RFC5 RFWD3 RGS20 RGS3 RGS4 RHBDD2 RHCG RHOB RHOBTB1 RHOC RIDA RIPK2 RMI2 RNASE1 RNASE7 RNASEH2A RND1 RNF121 RNF125 RNF19B RNF26 RNF7 ROR2 RPA3 RPL39L RPN1 RPP25 RPS4Y1 RPS6KA5 RPS6KC1 RRAS RRAS2 RRM2 RRP36 RRP9 RSAD2 RSKR RSRC1 RTKN RTL6 RTL8A RTL8C RTN4R RTP4 RUFY2 RUFY3 RUVBL1 RUVBL2 RYR1 S100A7A S1PR5 SACK1B SACK1F SACM1L SAE1 SAFB SALL4 SAMHD1 SAP30 SARAF SART1 SASH1 SATB1 SCAF11 SCAF4 SCAMP3 SCCPDH SCD SCEL SCG2 SCG5 SCIN SCO1 SCRN1 SDC2 SDF2 SDR9C7 SDS SDSL SEC31B SEC61A1 SEC61G SECISBP2 SECISBP2L SELE SELENOI SELENOM SELENOP SELENOT SEMA3C SENP2 SERPINA1 SERPINB1 SERPINB2 SERPINE1 SERPINE2 SERPINH1 SERTAD3 SESN1 SETBP1 SEZ6L2 SF3B6 SFRP2 SFRP4 SGCB SGCE SGCG SGSM2 SH3BGRL2 SH3PXD2B SH3RF2 SHISA2 SHISA4 SHISAL1 SHMT2 SHOX2 SHPRH SIAH2 SIDT1 SIGMAR1 SIM2 SINHCAF SIRPA SIVA1 SIX5 SKA1 SKA2 SKIC3 SKP2 SLC10A3 SLC12A8 SLC15A2 SLC16A1 SLC16A6 SLC16A7 SLC18B1 SLC1A1 SLC1A4 SLC20A2 SLC22A3 SLC25A1 SLC25A11 SLC25A23 SLC25A39 SLC25A45 SLC26A2 SLC27A6 SLC29A1 SLC2A1 SLC33A2 SLC35A2 SLC35A3 SLC35B1 SLC35E1 SLC35F3 SLC37A2 SLC38A5 SLC39A14 SLC39A4 SLC39A6 SLC39A7 SLC3A2 SLC40A1 SLC50A1 SLC52A2 SLC6A15 SLC6A16 SLC7A11 SLC7A5 SLC7A8 SLC9A8 SLC9D1 SLCO1B3 SLFN5 SLIRP SLK SLN SLTM SLX9 SMAD9 SMC4 SMC5 SMIM12 SMIM13 SMIM14 SMIM29 SMIM3 SMPX SMS SMTN SMYD3 SNAI1 SNAI2 SNAP29 SNAPC2 SNAPIN SNF8 SNRNP25 SNRNP40 SNRPB SNRPD3 SNRPF SNX31 SOCS3 SORBS2 SOST SOX11 SOX15 SOX4 SPAG1 SPAG16 SPAG5 SPARC SPATA13 SPATC1L SPATS2L SPC25 SPESP1 SPHK1 SPINK5 SPINK6 SPINT2 SPIRE1 SPNS2 SPOCK1 SPON1 SPP1 SPRR2G SPRY4 SPRYD4 SPSB1 SQLE SRA1 SRI SRM SRPRB SRRM2 SRSF11 SRSF4 SRXN1 SSC4D SSR3 ST6GALNAC2 STARD10 STAT1 STC1 STC2 STEAP1 STEAP1B STIP1 STK3 STOML2 STON1 STON2 STRBP STT3A STXBP3 STXBP5 SUCNR1 SUGCT SUGP2 SULF1 SULF2 SULT1E1 SULT4A1 SUMF2 SUPT16H SUPT4H1 SURF2 SURF4 SVIP SWI5 SYK SYNE1 SYT1 SYTL1 TACC3 TAF12 TAFA5 TAGLN TAGLN2 TAP1 TAPBPL TASL TBC1D19 TBCB TBX4 TC2N TCAP TCEAL9 TCF15 TCF19 TCF7 TCHH TCTN2 TDO2 TDRD5 TEAD2 TEAD4 TEDC2 TENM2 TENM3 TENT2 TENT5B TENT5C TEP1 TFAP2A TFAP2C TFDP1 TFPI2 TFPT TGFA TGFB1 TGFB1I1 TGFB3 TGFBI TGFBR3 TGIF1 TGM2 TGM3 THBD THBS1 THBS2 THBS4 THOC5 THOC6 THY1 TIGAR TIGD5 TIMM17B TIMM50 TIMMDC1 TIMP1 TIMP2 TIMP3 TINAGL1 TK1 TLCD3A TLN2 TM2D2 TM9SF4 TMC6 TMED1 TMED2 TMEM106C TMEM117 TMEM14A TMEM158 TMEM160 TMEM161B TMEM177 TMEM182 TMEM184B TMEM185B TMEM200A TMEM208 TMEM267 TMEM38B TMEM50A TMEM54 TMEM71 TMEM9 TMEM97 TMPRSS11B TMSB10 TMT1A TMT1B TNC TNFAIP1 TNFAIP6 TNFRSF10B TNFRSF11B TNFRSF12A TNFRSF17 TNFRSF18 TNFRSF1A TNFSF10 TNFSF18 TNFSF4 TNFSF9 TNNC1 TNNI1 TNNT1 TNRC6B TOMM22 TOMM5 TONSL TOP1MT TOP6BL TP53 TP63 TPBG TPI1 TPM1 TPM2 TPM4 TPPP TPPP3 TPRA1 TPST1 TPX2 TRA2A TRAK1 TRAPPC1 TRAPPC8 TREM1 TREM2 TRIB3 TRIM16 TRIM17 TRIM38 TRIM47 TRIM52 TRIM66 TRIP13 TRMT10B TRMT10C TRMT112 TRMT13 TRMT2B TRNP1 TROAP TRPA1 TRPV4 TSC22D3 TSEN15 TSHZ3 TTC14 TTC17 TTC7B TTC9 TTYH3 TUBA1B TUBA1C TUBB TUBB3 TUBE1 TUBG1 TUSC3 TUT7 TWIST2 TXNRD1 TYMP TYMS TYROBP UAP1L1 UBAP2L UBE2C UBE2L6 UBE2M UBE2QL1 UBE2S UBE2T UBFD1 UCHL1 UFL1 UFSP1 UHRF1 ULBP2 ULK3 UMPS UPK1B UPP1 UQCC4 UQCRFS1 URI1 USF3 USP10 USP18 USP34 USP39 USP53 USP9Y UTP11 UVSSA VAMP1 VANGL2 VAV3 VCAN VCPKMT VEGFC VILL VKORC1 VKORC1L1 VPS13A VPS13C VPS25 VPS4B VSIG10L VSIG4 VSNL1 WARS1 WASHC4 WDHD1 WDPCP WDR11 WDR18 WDR72 WDR76 WFDC1 WFDC12 WNT2 WSB1 WTAP WWTR1 XIRP2 XPR1 XRCC2 XRN2 XTBD1 XXYLT1 YAF2 YBX1 YDJC YIF1A YIF1B YKT6 YPEL2 YTHDC2 YWHAE YWHAH ZBTB16 ZBTB18 ZBTB20 ZBTB44 ZC3H7B ZCCHC7 ZDHHC4 ZFAND2A ZFP3 ZFPL1 ZIC2 ZMAT1 ZMAT5 ZNF101 ZNF114 ZNF124 ZNF136 ZNF160 ZNF211 ZNF266 ZNF282 ZNF302 ZNF33A ZNF397 ZNF426 ZNF430 ZNF431 ZNF439 ZNF440 ZNF451 ZNF469 ZNF493 ZNF514 ZNF518A ZNF532 ZNF559 ZNF566 ZNF573 ZNF587B ZNF593 ZNF600 ZNF611 ZNF622 ZNF654 ZNF665 ZNF677 ZNF697 ZNF700 ZNF708 ZNF721 ZNF750 ZNF763 ZNF782 ZNF785 ZNF787 ZNF83 ZNF862 ZNF91 ZNHIT1 ZNHIT2 ZNRD2 ZSWIM9
